Paper: PMC13638981
Gene lists read by software from the paper's tables and supplementary files (Rummagene). Names were converted to human gene symbols, whatever the organism studied; row order is not kept.

Column: 42003_2026_10495_MOESM4_ESM.xlsx-187_loci-Unnamed_5
Genes (137): ABCC12, ABLIM2, ACTN1, ADAMTS12, ADARB1, ADARB2, AHRR, ANKRD11, ARHGAP26, ARHGAP33, ATP2B2, ATPAF1, BUB3, CABP1, CAPN15, CARNS1, CASZ1, CDC27, CELF4, CELSR1, CEP170B, CGA, CIRBP, CRABP1, CTCFL, CUX1, DAGLA, DICER1, DMD, DPF3, DPP7, DYNC1H1, EDNRA, EHMT1, EIF4E1B, ESPL1, FAM131C, FAM9B, FGF6, FLT4, FOXL1, GABRG3, GET4, GNA12, GOLGA3, GP2, GPRC5B, GRIP1, GRM8, GSE1, HNRNPA1L2, HOMER3, HS6ST1, HSH2D, INTS6L, IVNS1ABP, JAKMIP3, KCNA5, KCNK9, KDM4B, KIF19, KIF1A, KLHL38, LAMA5, LDLRAD4, LPIN1, LYPD1, MAD1L1, MAEA, MAP2, MARCHF2, MASP2, MICAL3, MIDN, MLLT1, MPPED1, MTG2, MTUS2, MYH7B, MYOF, MYT1L, NCKAP5, NFATC1, NINL, NLRC3, NOS1, NOSIP, NWD1, OLFM1, OR5D3, PDLIM7, PEPD, PGBD5, PIAS4, PNPLA2, POU2F2, PPP1R37, PRKAG2, PRKCSH, PXDN, RAB3IL1, RBPJ, RENBP, RNF114, SAMD11, SDS, SLC15A4, SLC25A4, SLC27A1, SLC6A18, SLC9A3, SLCO3A1, SMYD3, SNN, SORBS1, SORT1, SYT13, SYT2, TBCD, TENM4, TFEC, TGFB3, TMEM114, TNS4, TRPV4, TSNARE1, TTYH3, TUBGCP3, UNCX, USP7, UST, WDR18, WFDC1, WNT7A, WNT9A, ZNF423, ZNF629
